Source: Rummagene, which extracts columns of genes from supplementary tables. Genes are given as human symbols even where the study used another organism, and not in the table's order.

Genes (410): AASS, ABCB6, ABHD11, ABHD14B, ACAA1, ACAD11, ACAD9, ACADVL, ADAM17, ADD1, AGER, AKAP8L, AKNA, ALKBH6, ANAPC5, AP1G2, APEX1, ARFGAP1, ARHGEF40, ARL16, ARRDC1, ARSA, ASAH1, ASXL1, ATAD3B, ATAT1, ATF4, ATG16L2, ATG4B, ATP13A1, ATP5F1D, ATP6V0B, ATPAF2, ATXN2L, AUP1, AZIN2, BCAM, BCKDK, BDH2, BEST1, BICDL2, BRAT1, BRF1, BTNL9, C1orf159, C1orf174, CAPRIN2, CARD19, CARD8, CARS1, CATSPER2, CCDC125, CCDC180, CCDC24, CCDC28B, CCDC78, CCNDBP1, CD46, CDC40, CDCA3, CDK11A, CDK5RAP3, CENPT, CHCHD7, CHMP2A, CHTF18, CIAO1, CIRBP, CLN3, CNPPD1, COG4, COQ8B, CPNE1, CPSF1, CRACR2B, CRIP2, CTNNB1, CTSA, CUTA, CYB5R1, CYB5R5, DBNL, DCAF13, DCAF7, DCTN1, DCXR, DDB2, DDX11, DDX17, DDX23, DDX3X, DDX41, DDX46, DDX51, DDX55, DEDD, DENND4B, DET1, DGKA, DGKZ, DMAC2, DNAJB2, DNHD1, DPP7, DPY19L3, DRG2, DYNC1H1, DYNC1I2, DYRK1B, EDC4, EFNA1, EIF2B5, EIF4A1, EIF4G1, ELOB, EML2, ENDOV, ENOSF1, ERBB3, ERN2, ESPL1, FBXO9, FBXW10B, FBXW5, FCSK, FHIP2B, GALE, GALK1, GALT, GAPDH, GBA2, GGNBP2, GMIP, GMPPA, GNPTG, GORASP1, GRSF1, GSDMD, GSS, GTF2H2, GTPBP2, GTPBP4, HADH, HAUS5, HCFC1R1, HELLS, HMBS, HMGN1, HMGN2, HNRNPC, HNRNPH1, HNRNPL, HRAS, HSD11B1L, HSF1, HSF4, HSPE1, HSPH1, HTRA2, IDH3B, IFT140, IFT172, IFT27, ILKAP, IMPDH1, ING4, INO80E, INTS11, INTS3, INTS6L, IQGAP3, ITGB4, ITSN1, IZUMO4, JAG1, JMJD7-PLA2G4B, JUP, KCNMA1, KDM2B, KDM3A, KIZ, KLHDC4, KMT5C, KRI1, L3MBTL1, LAT, LGALS1, LIN37, LLGL1, LLGL2, LMF2, LPCAT4, LYPLA2, LZTR1, MAF1, MAGED2, MAGIX, MAP2K2, MAP3K14, MAPK8IP3, MCM7, MECR, MED17, METTL17, MFF, MIB2, MICAL1, MLST8, MLX, MMS22L, MOK, MTHFR, MTMR11, MUTYH, MYO9B, NAPRT, NDUFB10, NDUFS2, NDUFV1, NIT1, NIT2, NLK, NME3, NONO, NOP2, NOP53, NPC1, NPIPA1, NR1H3, NUBP2, NUP54, NUP62, OGT, ORAI1, OTUB1, P3H1, PABPC1, PAQR6, PARP9, PCNX2, PCYT2, PDXDC1, PFDN5, PFKL, PHF1, PHIP, PICK1, PIGA, PIGQ, PIGT, PIK3C2B, PLCD1, PLK2, PLSCR3, PNKP, PNPLA7, PNPO, POGLUT2, POLR2I, PPOX, PPP1R7, PPP4C, PPP5C, PQBP1, PRMT5, PRPF31, PRR14, PRX, PSD4, PSMA1, PSMC1, PTBP1, PTCD3, PTPRM, QKI, RAB24, RAB4B, RABL6, RACK1, RAD52, RAD54L2, RBCK1, RBM39, RELT, RFNG, RGL2, RHBDF1, RHBDF2, RHOT2, RMC1, RMND5B, RNASEH2A, RNF126, RNF167, RNF214, RPAIN, RPAP1, RPL10, RPL10A, RPL18A, RPL3, RPS15, RPS2, RPS24, RPS27, RPS27L, RPS6KB1, RPS7, RRM2, RUSF1, SASS6, SBF1, SCART1, SCRIB, SEC31B, SELENOS, SEPTIN1, SF1, SGSM3, SH2D3A, SHFL, SIRT7, SLC10A3, SLC12A4, SLC25A39, SLC33A2, SLC44A2, SLC50A1, SLC5A6, SMARCE1, SMYD2, SNRPA1, SPG7, SPHK1, SPIN3, SRRM2, SRSF4, STAT5B, STK11, STMN1, STX18, STXBP2, SUOX, SYNE2, SYTL1, TAB3, TAF1C, TAF6, TCF3, TECR, TFAP2A, THADA, THBS1, THOC1, THOC6, TIAL1, TINAGL1, TINF2, TMC6, TMEM161A, TMEM191B, TMEM191C, TMEM208, TMEM218, TMEM259, TMTC4, TMX2, TNS2, TOP3B, TOX4, TP53, TPP1, TRA2A, TRIM69, TRIP6, TRPT1, TRPV1, TSC1, TSC2, TSNAXIP1, TSPAN4, TTC31, TTLL3, TUBA1A, TUBA4A, U2AF1L4, UBE2T, UBL5, UBXN1, ULK3, URM1, VCP, VILL, VPS11, VPS16, VPS51, WBP1, WDR46, WDR73, WRAP73, YDJC, YJU2B, ZBED11, ZC3H14, ZDHHC5, ZFYVE19, ZGPAT, ZNF3, ZSWIM7, ZSWIM8
Column: can-25-4971_table_s7_suppst7.xlsx-M453-RI_MATS_JC-GeneID

Genes (2119): AACS, AAK1, AAMDC, ABCA12, ABCA5, ABCC11, ABCC12, ABCC5, ABHD11, ABHD14B, ABHD16A, ABHD18, ABHD4, ABI1, ABLIM1, ACADM, ACADSB, ACER3, ACOT4, ACSF2, ACSF3, ACSL1, ACSS2, ACTMAP, ACTR10, ACTR1B, ACYP1, ADAM22, ADCY2, ADCY6, ADGRB1, ADGRB2, ADGRL1, ADHFE1, ADNP, ADNP2, ADSL, AFDN, AFF4, AFG1L, AFMID, AGBL5, AGO3, AGPAT3, AGPAT5, AHCTF1, AHI1, AHNAK, AIG1, AIRIM, AK2, AK3, AK9, AKAP13, AKAP9, AKIP1, AKR1A1, AKT1, ALAS1, ALDH3A2, ALDH6A1, ALDOA, ALG11, ALG3, ALG9, ALPK1, AMBRA1, AMD1, AMIGO2, AMN1, AMPD2, ANAPC10, ANAPC11, ANAPC7, ANKMY1, ANKRD10, ANKRD13A, ANKRD13C, ANKRD13D, ANKRD23, ANKRD24, ANKRD28, ANKRD30A, ANKRD36, ANKRD36C, ANKRD39, ANKRD52, ANKRD9, ANKS1B, ANKS3, ANO10, ANO8, ANXA2, ANXA6, ANXA9, AP1AR, AP1M2, AP1S3, AP2A2, AP3M1, AP3S1, AP4M1, AP4S1, APBB2, APOO, APP, APPL2, APTX, ARFGAP3, ARFIP2, ARHGAP12, ARHGAP19, ARHGAP26, ARHGAP8, ARHGEF10L, ARHGEF25, ARHGEF3, ARHGEF38, ARHGEF39, ARHGEF9, ARID2, ARID4B, ARIH1, ARIH2, ARL13B, ARL2, ARMC10, ARMCX2, ARPC2, ARRB1, ARRB2, ARRDC3, ARSA, ARVCF, ASAH2B, ASAP1, ASAP2, ASCC1, ASCC2, ASH1L, ASH2L, ASIC3, ASPH, ASPM, ASS1, ASTN2, ASXL1, ATAD1, ATAD2B, ATE1, ATF2, ATG10, ATG12, ATG13, ATG16L1, ATG16L2, ATG3, ATG4B, ATL2, ATM, ATOX1, ATP11A, ATP11C, ATP2C1, ATP5MF, ATP5MJ, ATP6V0A1, ATP6V1C1, ATP6V1H, ATR, ATRIP, ATXN2, ATXN2L, AUP1, AXIN1, B3GALNT1, B3GALNT2, BABAM1, BAG6, BAX, BAZ1A, BBC3, BBIP1, BBLN, BBOF1, BCAS3, BCAT2, BCCIP, BCKDHA, BCL2L11, BCL2L13, BCL6, BCLAF1, BCLAF3, BCS1L, BDH1, BDH2, BECN1, BIN3, BIRC5, BIVM, BKGD, BLOC1S5, BLTP1, BLTP2, BLTP3A, BMF, BMPR1A, BOD1, BORA, BPIFB2, BPTF, BRCA1, BRCC3, BRD1, BRD10, BRD8, BRD9, BRF1, BRME1, BROX, BRPF3, BTBD1, BTBD2, C15orf40, C17orf75, C19orf38, C1orf159, C1orf198, C2CD5, C4orf36, C5, C9orf85, CAB39L, CABIN1, CACNA1D, CALU, CAMK2G, CAMKK2, CAMSAP1, CAMSAP3, CAMTA2, CANT1, CAPN3, CAPN7, CAPRIN2, CARD19, CARD8, CARF, CARHSP1, CARM1, CASK, CASP8AP2, CATSPERB, CBARP, CBFA2T2, CBLB, CBR4, CBS, CC2D1B, CC2D2A, CCAR1, CCDC107, CCDC120, CCDC122, CCDC125, CCDC127, CCDC148, CCDC150, CCDC18, CCDC24, CCDC30, CCDC32, CCDC43, CCDC57, CCDC66, CCDC90B, CCDC91, CCDC92, CCHCR1, CCM2, CCNDBP1, CCNF, CCNJ, CCNK, CCNL2, CCNT2, CCSER1, CCT3, CD164, CD46, CDC27, CDC40, CDK10, CDK19, CDK5RAP2, CDK7, CDK8, CDKL3, CDKN2A, CDKN3, CDS1, CELF1, CELSR3, CENATAC, CENPE, CENPK, CENPT, CENPU, CENPX, CEP126, CEP164, CEP43, CEP57L1, CEP63, CEP89, CEP95, CEP97, CERS5, CES2, CES3, CETN3, CFAP119, CFAP20DC, CFAP44, CHAF1A, CHD2, CHD3, CHD6, CHD8, CHEK2, CHFR, CHKA, CHM, CHMP3, CHP1, CHTF8, CHURC1-FNTB, CIAO2A, CIMAP1B, CIT, CKAP2, CKAP2L, CLASP1, CLCC1, CLCN2, CLEC2D, CLHC1, CLN3, CMC2, CMSS1, CMTM8, CMTR2, CNIH3, CNNM2, CNNM3, CNOT10, CNOT2, CNOT6, CNTRL, COA8, COASY, COBLL1, COG4, COL12A1, COL4A5, COMMD4, COMTD1, COP1, COPA, COPE, COPS3, COPS5, COPS7B, COQ2, COQ6, COQ8B, CORO1B, CPEB4, CPNE3, CPNE7, CRACR2B, CRCP, CROCC, CRTC1, CRTC3, CRYZ, CSGALNACT2, CSNK1E, CSNK1G3, CSPP1, CSRNP2, CTBP1, CTBP2, CTDP1, CTDSP2, CTDSPL, CTNND1, CTNND2, CTTN, CUL1, CUTC, CWF19L1, CXADR, CYB561D1, CYB5R5, CYP20A1, CYP27B1, CYP2R1, CYRIB, DACH1, DAG1, DALRD3, DAP3, DAZAP1, DBNL, DCAF13, DCAF16, DCAF5, DCAF8, DCLRE1B, DCP1A, DCP2, DCUN1D2, DCUN1D5, DDHD2, DDR1, DDX1, DDX39B, DDX42, DDX5, DEDD, DENND10, DENND1A, DENND1B, DENND2D, DENND4A, DENND4B, DENND5B, DEPDC1, DEPDC4, DEPDC5, DERL2, DESI1, DET1, DFFB, DGAT1, DGCR2, DGCR6L, DGKH, DGKZ, DGLUCY, DHFR, DHODH, DHRS12, DHRS13, DHRS4, DHRS4L2, DHX35, DICER1, DIP2A, DIS3, DIS3L, DISP1, DKC1, DLAT, DLG1, DLX4, DMAC2L, DMKN, DMPK, DMTF1, DMXL1, DNA2, DNAH1, DNAH14, DNAJB1, DNAJB14, DNAJC10, DNAJC16, DNAJC21, DNAJC5, DNAJC6, DNASE1, DNM1L, DNMT3A, DNMT3B, DOC2A, DOCK1, DOP1A, DOP1B, DPM1, DPP9, DRAM2, DTL, DTNB, DTWD1, DTX2, DUSP16, DUSP6, DYNC2I1, DYNC2LI1, DYRK1A, DYRK1B, EBP, EBPL, ECE1, ECHDC1, ECHDC2, ECPAS, EDARADD, EDEM2, EDEM3, EEF1AKMT3, EEF1D, EEFSEC, EFHC1, EFNA1, EFS, EGLN1, EHBP1L1, EHF, EHHADH, EHMT1, EHMT2, EI24, EIF2A, EIF2AK2, EIF2AK4, EIF2B3, EIF2S2, EIF3I, EIF3K, EIF4A2, EIF4G1, EIF4G3, EIF4H, ELAPOR1, ELF2, ELK3, ELL, ELMO2, ELMO3, ELMOD3, ELOC, ELP1, ELP6, EMC10, EMC8, ENAH, ENDOV, ENGASE, ENKD1, ENOSF1, ENPP5, ENTPD5, ENTPD6, ENTR1, EP400, EPB41, EPB41L2, EPB41L4A, EPOR, EPS15L1, EPS8L2, ERBB2, ERBIN, ERCC1, ERCC8, ERGIC2, ERLIN1, ERMAP, ERMARD, ERP44, ESRRA, ESYT2, ETAA1, ETF1, ETFDH, EVC, EVI5, EXD3, EXO5, EXOC1, EXOC2, EXOC7, EXOSC1, EXOSC2, EXOSC8, EZH2, F7, FAAH, FAAH2, FAAP20, FAHD2A, FAHD2B, FAM120B, FAM151B, FAM184A, FAM185A, FAM193B, FAM234A, FAM3A, FAM53B, FAM76B, FANCA, FANCD2, FANCI, FANK1, FASTK, FASTKD1, FBF1, FBH1, FBRSL1, FBXL17, FBXO15, FBXO16, FBXO28, FBXO36, FBXO42, FBXO44, FBXO9, FBXW11, FBXW7, FBXW9, FCHSD2, FCSK, FDPS, FDXACB1, FERMT2, FGD6, FGFR4, FGGY, FHIT, FHL3, FHOD1, FIBCD1, FIP1L1, FKTN, FLNA, FLOT1, FLT3LG, FLT4, FLVCR1, FLYWCH1, FLYWCH2, FMR1, FNIP1, FNTA, FOCAD, FOXJ3, FOXM1, FOXRED1, FOXRED2, FRS2, FRYL, FUBP1, FUBP3, FUCA2, FUS, FUZ, FXR2, FXYD3, FYRD1, FYTTD1, G2E3, G3BP2, G6PC3, GAB2, GABPB2, GAK, GALK2, GALNT10, GALNT11, GALNT14, GALT, GANAB, GAPVD1, GAR1, GATA3, GATAD2A, GATC, GBA1, GCN1, GDAP2, GDI2, GGA1, GGCX, GGNBP2, GGT6, GIGYF2, GINM1, GIPC1, GK5, GLCE, GLMN, GLMP, GLRX3, GLS2, GNB1L, GNB3, GNL3L, GOLGA3, GOLGA4, GOLGB1, GOLT1A, GOLT1B, GORAB, GPANK1, GPATCH2L, GPATCH4, GPHN, GPR107, GPR137, GPS1, GPSM2, GPX4, GRAMD2B, GRB10, GREB1L, GRIPAP1, GRPEL2, GSDMB, GSDMD, GSK3B, GSTCD, GSTO2, GSTZ1, GTF2F2, GTF2IRD1, GTF3C2, GTPBP1, GUCD1, GUCY1A1, GUCY1A2, GUF1, GUSB, HACD3, HACL1, HAUS2, HAUS3, HAUS4, HBS1L, HCFC1, HCFC2, HDAC1, HDAC10, HDAC11, HDAC3, HDDC3, HDGF, HDHD5, HDLBP, HELLS, HERC3, HERC4, HERPUD1, HEXA, HEXB, HEXD, HIBCH, HIF1AN, HIGD1A, HIPK3, HIVEP1, HIVEP3, HM13, HMGA1, HMGN1, HMGXB3, HMOX2, HNRNPA2B1, HNRNPC, HNRNPH1, HNRNPR, HNRNPU, HNRNPUL1, HOOK3, HP1BP3, HPS3, HPS5, HPX, HSD17B12, HSD3B7, HSDL2, HSF1, HSF2BP, HSF4, HSH2D, HYCC2, HYI, ICE2, IDH3G, IFT122, IFT20, IFT27, IFT52, IFT88, IGBP1, IKBKB, IKBKE, IKBKG, IKZF4, IL11RA, IL17RB, IL17RC, IL1R1, IL36R, IL4R, ILF3, IMPDH2, INIP, INO80E, INPP5B, INPP5J, INPP5K, INSIG2, INSR, INTS12, INTS15, INTS6L, INTS8, INTS9, INVS, IP6K2, IPO7, IQCB1, IQCH, IQCK, IQGAP3, IRAK4, IRF7, IRX4, ISOC2, IST1, ISYNA1, ITGA3, ITGAE, ITGB1BP1, ITGB3BP, ITGB5, ITPR1, ITPRID2, ITSN1, IVNS1ABP, JADE2, JAG2, JMJD4, JMJD8, JUP, KANSL3, KARS1, KAT5, KAT6A, KAT6B, KATNA1, KAZALD1, KCNMA1, KCTD20, KCTD6, KDM4B, KDM6A, KDM8, KHDC4, KHDRBS1, KIAA0232, KIAA1191, KIAA1549, KIF13A, KIF21A, KIF22, KIF24, KIFC1, KIZ, KLC1, KLHL17, KLHL20, KLHL24, KLHL35, KLHL42, KLRG2, KMT2A, KMT5C, KNL1, KNSTRN, KPNA5, KRAS, KREMEN2, KRT8, KTN1, LAMA5, LARP1B, LARP4, LAS1L, LCLAT1, LCMT1, LCN12, LCOR, LCORL, LDAH, LDHD, LDLR, LDLRAD4, LENG8, LETMD1, LGALS8, LHPP, LIG1, LIMCH1, LIMK2, LIN54, LIN7A, LIN7B, LIPG, LIPT1, LLGL2, LMAN2L, LMBR1, LMBR1L, LMCD1, LMF1, LMF2, LOC112694756, LPXN, LRATD1, LRBA, LRIG2, LRR1, LRRC27, LRRC28, LRRC31, LRRC37A3, LRRC40, LRRC73, LRRC8B, LRRFIP1, LRSAM1, LSM12, LSM14A, LSM14B, LTA4H, LTAP1, LTBP3, LUC7L, LYPD6, LYPD6B, LYPLA1, LYRM1, LZIC, LZTS3, MACROD1, MAD1L1, MADD, MAGI1, MAGOH, MAGT1, MAL2, MAN2B1, MAN2B2, MAN2C1, MANBA, MAP2K3, MAP2K4, MAP2K5, MAP3K8, MAP4, MAP4K4, MAPDA, MAPK12, MAPK1IP1L, MAPK3, MAPK8, MAPK9, MAPKAP1, MAPKAPK5, MARCHF7, MARK2, MARK3, MAST2, MAST4, MATR3, MAVS, MAZ, MB, MBD1, MBNL2, MBNL3, MBOAT2, MCM8, MCUR1, MDN1, MEAF6, MEAK7, MED1, MED12, MED15, MED31, MEF2D, MEGF8, MEIS2, MELK, METTL1, METTL23, METTL26, METTL8, MFF, MFN1, MFN2, MFSD8, MGME1, MGST1, MGST3, MIA3, MICAL3, MICOS10, MIDN, MIER1, MIMS1, MINDY2, MIPOL1, MIS12, MITD1, MKNK1, MLEC, MLH3, MLLT10, MLPH, MLX, MMACHC, MMP17, MNMIP1, MOB3C, MOGS, MON2, MORC3, MORC4, MORF4L2, MORN1, MORN3, MOSPD1, MPP1, MPP7, MPZL1, MRPL18, MRPL33, MRPL48, MRPL55, MRPS10, MRPS18C, MRPS28, MRRF, MRTFA, MSH5, MTA1, MTCH2, MTIF3, MTMR2, MTO1, MTOR, MTRF1, MTRR, MUC1, MUTYH, MYBL2, MYCBP2, MYEF2, MYH14, MYNN, MYO15B, MYO19, MYO6, MYSM1, MZF1, N4BP2, N4BP2L2, NAA25, NAALADL2, NABP2, NADK, NADSYN1, NAE1, NAGK, NAP1L4, NAPA, NARS2, NASP, NAT9, NBDY, NBPF1, NBPF15, NCAPD3, NCBP3, NCOA1, NCOA5, NCOA6, NCOR2, NDE1, NDST1, NDUFA11, NDUFA3, NDUFA8, NDUFAF2, NDUFAF6, NDUFB1, NDUFB5, NDUFB6, NDUFC1, NDUFS4, NDUFS8, NDUFV3, NECTIN4, NEDD1, NEIL1, NEK1, NEK11, NEK5, NEMP1, NENF, NETO2, NEURL4, NFIB, NFIC, NFIX, NFKB1, NFYA, NFYB, NFYC, NIBAN2, NIPA1, NIPSNAP1, NIPSNAP2, NISCH, NLN, NMRAL1, NOD1, NONO, NOP58, NOPCHAP1, NPHP4, NPIPB4, NPLOC4, NPNT, NPRL3, NQO1, NQO2, NR1H3, NR2C2, NRDE2, NRF1, NRG3, NSD2, NSL1, NSMCE1, NSRP1, NSUN2, NSUN3, NSUN4, NSUN6, NT5C, NT5C2, NT5C3A, NT5C3B, NTAN1, NUBP2, NUBPL, NUCB2, NUDCD3, NUDT13, NUDT2, NUDT22, NUDT5, NUF2, NUFIP2, NUMA1, NUP210, NUP50, NUP54, NUP62, NUP85, NUP93, NUP98, NUTF2, NVL, OASL, OAT, OCEL1, OCIAD1, OCRL, ODF2, ODF2L, OGA, OGG1, OIP5, ORMDL2, OS9, OSBP2, OSBPL10, OSBPL1A, OSBPL6, OSTF1, OTUD4, OTULIN, OXNAD1, PAAF1, PABPC1L, PACSIN2, PACSIN3, PAFAH2, PALB2, PALLD, PAM, PAN3, PANK3, PANX1, PAPOLG, PARD3B, PARP3, PARPBP, PASK, PATZ1, PAX9, PAXIP1, PCBP2, PCCB, PCK2, PCMTD1, PCNX3, PCNX4, PCSK4, PCYT1A, PDCD10, PDCD6, PDE7A, PDE8A, PDHA1, PDIA5, PDPK1, PDPR, PDS5A, PDXDC1, PEDS1, PEF1, PEMT, PEX19, PEX26, PFDN5, PFDN6, PFKFB2, PFKM, PGAP2, PGAP3, PGD, PGM3, PHB1, PHF19, PHKA2, PHKB, PHLDB2, PHLPP2, PHYKPL, PI4KA, PI4KB, PIBF1, PICALM, PIEZO1, PIGF, PIGL, PIGN, PIGO, PIGP, PIGS, PIGT, PIGU, PIH1D1, PIMREG, PIN4, PINX1, PIP, PIP4K2A, PIP5K1C, PISD, PITPNA, PKD1, PKN2, PKP4, PLA2G12A, PLA2G6, PLAC1, PLCB1, PLCB2, PLCB4, PLCD4, PLD3, PLEC, PLEKHA3, PLEKHA5, PLEKHA6, PLEKHH3, PLK3, PLOD2, PLPP4, PLPP5, PLXNB2, PMM1, PMS1, PMS2, PNISR, PNPLA2, PNPLA8, POC5, POLB, POLE2, POLK, POLL, POLR2D, POLR2F, POLR2G, POMT1, POMT2, POT1, PPCDC, PPDPF, PPFIBP1, PPFIBP2, PPIL3, PPIP5K1, PPM1A, PPP1R10, PPP1R12A, PPP1R12B, PPP1R12C, PPP1R16A, PPP1R7, PPP1R9B, PPP2R1B, PPP2R2A, PPP2R3C, PPP2R5C, PPP3CB, PPP6C, PPP6R2, PPP6R3, PPRC1, PQBP1, PRC1, PRDM15, PRDM2, PRDM4, PRDM5, PRDM6, PRDX5, PRKAG1, PRKAR1A, PRKAR2A, PRKCD, PRMT3, PRMT7, PRODH, PROM2, PRORP, PROSER3, PRPSAP2, PRR5-ARHGAP8, PRRG4, PRSS36, PRUNE1, PSD4, PSMC5, PSME3IP1, PSMG1, PSPC1, PTAR1, PTK2, PTP4A2, PTPA, PTPN2, PTPRF, PTPRS, PTRH1, PUS1, PUS7L, PVR, PWWP2A, PXK, PXMP2, PXN, PYM1, PYROXD2, QARS1, QPCTL, QRICH1, QRICH2, QRSL1, QTMAN, QTRT1, R3HCC1L, RAB17, RAB23, RAB25, RAB8B, RABGAP1L, RAD1, RAD17, RAD51, RAD51AP1, RALGAPA1, RALGAPB, RALGPS1, RALY, RANBP17, RANBP3, RAP1B, RAP1GAP2, RAP1GDS1, RAPGEF3, RAPGEF6, RB1CC1, RBBP4, RBBP8, RBBP8NL, RBFOX2, RBIS, RBL1, RBM12B, RBM41, RBM47, RBM5, RBMS2, RBPJ, RCAN3, RCBTB2, RCC1, RCOR3, RDH11, RDM1, RECQL4, REEP4, RELCH, REPS1, RERE, RESF1, RETSAT, REV1, REV3L, REXO2, REXO5, RFC5, RFFL, RFWD3, RGL2, RGL3, RGS12, RGS19, RGS3, RHBDD1, RHBDF2, RHOT1, RHPN1, RIC8B, RICTOR, RIF1, RIPK2, RIT1, RLF, RLIG1, RMC1, RMDN1, RNF121, RNF123, RNF135, RNF14, RNF145, RNF146, RNF167, RNF168, RNF185, RNF207, RNF38, RNF4, RNH1, RNPEPL1, RO60, RORA, RPAIN, RPE, RPF2, RPLP0, RPN2, RPP38, RPS11, RPS24, RPS5, RPS6KC1, RPS6KL1, RPS9, RPTOR, RRBP1, RRM1, RSRP1, RSU1, RTF2, RTKN2, RUMY3, RUSC1, RWDD1, RWDD2B, RWDD3, RWDD4, S100A13, S100PBP, SAC3D1, SAFB, SAMD12, SANBR, SARAF, SAT2, SAXO6, SBF1, SBNO1, SCAF8, SCAI, SCAND3, SCAP, SCFD1, SCRN3, SDHAF2, SDHC, SEC11A, SEC11C, SEC16A, SEC24C, SEC24D, SEC31A, SEC31B, SEC63, SECISBP2, SEH1L, SELENOF, SEMA3C, SEMA4D, SENP1, SENP5, SEPTIN2, SERF2, SERINC2, SERPINB6, SERPINB8, SETD5, SETD6, SETDB2, SF1, SFI1, SFMBT1, SFSWAP, SFXN2, SFXN5, SGCE, SH3BP2, SH3GLB2, SH3YL1, SHC1, SHF, SHISA5, SHMT1, SHMT2, SHOC2, SHPRH, SIDT1, SIN3B, SIPA1L1, SIPA1L3, SIRAL1, SIRT5, SIX5, SKA3, SLC10A7, SLC12A8, SLC18B1, SLC1A3, SLC1A7, SLC20A2, SLC22A23, SLC22A5, SLC24A1, SLC25A15, SLC25A17, SLC25A19, SLC25A23, SLC25A29, SLC25A35, SLC25A36, SLC25A51, SLC26A11, SLC29A1, SLC29A3, SLC2A11, SLC2A8, SLC30A4, SLC30A6, SLC31A1, SLC33A1, SLC33A2, SLC35A1, SLC35B3, SLC35D4, SLC37A1, SLC37A3, SLC37A4, SLC38A1, SLC38A10, SLC38A2, SLC38A6, SLC39A11, SLC39A7, SLC41A2, SLC41A3, SLC44A1, SLC44A2, SLC48A1, SLC4A8, SLC50A1, SLC60A2, SLC66A2, SLC66A3, SLC67A1, SLC67A2, SLC71A1, SLC7A1, SLC9A5, SLC9B1, SLC9D1, SLF1, SLFN12, SLFN13, SLK, SLU7, SMARCA4, SMC1B, SMC5, SMCHD1, SMG1, SMG5, SMG7, SMPD1, SMPDL3A, SMS, SMTN, SMYD4, SNF8, SNPH, SNRNP25, SNRNP48, SNRNP70, SNRPA1, SNRPN, SNX11, SNX14, SNX15, SNX16, SNX17, SNX5, SNX7, SORL1, SP2, SP3, SPACA9, SPAST, SPATA17, SPATA20, SPATA6, SPATA6L, SPATS2, SPDEF, SPDL1, SPDYA, SPG11, SPG21, SPHK2, SPIN1, SPIN3, SPOCD1, SPOP, SPOPL, SPOUT1, SPPL2A, SRA1, SRCAP, SRCIN1, SREBF1, SREK1, SREK1IP1, SRPK1, SRR, SRRM1, SRRT, SRSF6, SRSF7, SS18, SSBP2, SSH3, ST3GAL3, ST3GAL5, ST7L, STAG1, STAG2, STAMBP, STAU2, STIL, STK25, STK26, STK32C, STK38L, STOML1, STOML2, STRADA, STRIP1, STX16, STX2, SUCO, SUGT1, SULT1A1, SUMF2, SUN1, SUOX, SURF2, SUSD4, SUV39H2, SWAP70, SYBU, SYCP2, SYNE2, SYNE4, SYT17, SYTL1, SYTL2, SYTL4, TAB2, TACC3, TADA2A, TAF15, TAF1D, TAF2, TAF5, TAF6, TAFAZZIN, TANC1, TANC2, TANGO2, TANK, TAP2, TAPT1, TARBP1, TASOR, TASP1, TBC1D10B, TBC1D16, TBC1D19, TBC1D32, TBC1D5, TBCD, TBCK, TBL1XR1, TBP, TBPL1, TBX3, TCEA1, TCERG1, TCF25, TCF3, TCF7L2, TCIRG1, TCOF1, TCP1, TCTN1, TCTN2, TDRD7, TEAD3, TENT2, TENT4A, TESK2, TET2, TFAP2A, TFAP2B, TFDP1, THADA, THAP12, THAP3, THAP4, THUMPD2, TIA1, TIAL1, TIAM1, TIMM17B, TIMM50, TIMMDC1, TIPIN, TK2, TKT, TLCD3B, TLE1, TLE2, TLK2, TLN2, TM2D1, TM7SF3, TMA16, TMBIM6, TMC4, TMC5, TMC6, TMCO4, TMED3, TMED4, TMED7-TICAM2, TMEM120B, TMEM129, TMEM144, TMEM14B, TMEM161A, TMEM161B, TMEM164, TMEM175, TMEM181, TMEM182, TMEM183A, TMEM191B, TMEM198, TMEM214, TMEM218, TMEM219, TMEM222, TMEM225B, TMEM230, TMEM243, TMEM254, TMEM260, TMEM263, TMEM39B, TMEM40, TMEM52, TMEM53, TMEM87A, TMLHE, TMPO, TMPRSS2, TMTC4, TMX2, TNC, TNFRSF19, TNFSF10, TNFSF13, TNNT1, TNRC18, TNRC6A, TNRC6C, TNS3, TOLLIP, TOM1, TOM1L2, TOP1MT, TOP3A, TOP3B, TOP6BL, TOR3A, TOX3, TP53I11, TPCN1, TPCN2, TPR, TPTE2, TRA2A, TRA2B, TRADD, TRAPPC6A, TRAPPC9, TRIB2, TRIM14, TRIM16, TRIM23, TRIM3, TRIM5, TRIM66, TRIO, TRIOBP, TRIP6, TRMT10A, TRMT10B, TRMT11, TRMT2B, TRNAU1AP, TRPM7, TSG101, TSGA10, TSLIG1, TSLIG3C, TSPAN14, TSPAN4, TSSC4, TTC13, TTC17, TTC21A, TTC23, TTC3, TTC31, TTC39A, TTC6, TTF2, TTI1, TTL, TTLL5, TTLL7, TUBD1, TUBGCP4, TUFT1, TULP3, TULP4, TUSC3, TVP23B, TVP23C, TXNDC16, TXNL4A, TXNRD1, TYMP, UACA, UAP1L1, UBAP1, UBAP2, UBE2B, UBE2D1, UBE2D4, UBE2J2, UBE2Q2, UBE2R2, UBE2T, UBE2V2, UBE2W, UBE3A, UBE4A, UBFD1, UBIAD1, UBP1, UBQLN1, UBR1, UBR3, UBR7, UCHL3, UCHL5, UEVLD, UFD1, UMPS, UNC13B, UNC45A, UPRT, UROS, USP10, USP13, USP3, USP30, USP33, USP36, USP39, USP4, USP48, USP53, USP6NL, USPL1, UTP6, UXT, VAMP7, VAPB, VAV3, VCF1, VCPKMT, VEGFA, VEZT, VIPAS39, VIPR1, VMP1, VPS13C, VPS29, VPS41, VPS45, VPS50, VPS72, VSIG10, VTI1B, VWA8, WASHC3, WASHC4, WBP1, WDFY3, WDHD1, WDR19, WDR20, WDR25, WDR4, WDR41, WDR59, WDR62, WDR77, WDR82, WDR90, WDR91, WDTC1, WRN, WWP2, XIAP, XPO4, XPO6, XPOT, XRN1, XRN2, XRRA1, YAF2, YARS1, YEATS2, YIPF1, YKT6, YME1L1, YTHDF3, YWHAB, ZBTB1, ZBTB25, ZBTB37, ZC3H11A, ZC3H13, ZC3H14, ZC3H8, ZC3HAV1L, ZCCHC10, ZCCHC17, ZCCHC8, ZCRB1, ZCWPW1, ZDHHC16, ZDHHC20, ZDHHC3, ZDHHC5, ZDHHC7, ZFAND3, ZFAND4, ZFPM1, ZFPM2, ZG16B, ZGRF1, ZHX1, ZHX3, ZKSCAN3, ZKSCAN8, ZMAT1, ZMYM1, ZMYND8, ZNF10, ZNF138, ZNF140, ZNF17, ZNF180, ZNF195, ZNF221, ZNF227, ZNF236, ZNF24, ZNF26, ZNF266, ZNF268, ZNF329, ZNF383, ZNF384, ZNF385A, ZNF417, ZNF431, ZNF446, ZNF45, ZNF461, ZNF484, ZNF496, ZNF512, ZNF518A, ZNF525, ZNF561, ZNF562, ZNF569, ZNF585B, ZNF586, ZNF587, ZNF605, ZNF606, ZNF611, ZNF613, ZNF638, ZNF652, ZNF655, ZNF664, ZNF678, ZNF680, ZNF684, ZNF706, ZNF71, ZNF711, ZNF714, ZNF749, ZNF761, ZNF770, ZNF778, ZNF816, ZNF821, ZNF85, ZNF862, ZNG1C, ZNG1E, ZNG1F, ZRANB3, ZSCAN20, ZSCAN23, ZSCAN25, ZSCAN9, ZSWIM7, ZUP1, ZXDC
Column: can-25-4971_table_s7_suppst7.xlsx-M453-SE_MATS_JC-GeneID

Genes (526): ABCA2, ABCC10, ABCD4, ABCF3, ACAD11, ACSF3, ACSL4, ADAM15, ADAMTS6, ADAMTSL5, ADAT1, ADGRF1, ADGRG1, AFDN, AFF1, AGER, AKAP8L, ALAD, ALS2CL, AMZ2, ANK3, ANKRD36, ANKRD42, ANKS6, AP1G2, AP5Z1, APBB1, APBB3, ARF4, ARHGEF40, ARL13B, ARL6IP4, ASAH2B, ASB8, ASNSD1, ATF6B, ATF7IP, ATP13A2, ATP6V0D1, ATXN2L, B3GALNT1, B4GALT3, B9D1, BAP1, BCL2L12, BIRC5, BPHL, BRAF, BRCA1, BRPF3, BSDC1, BTN2A1, BTN3A2, C19orf33, C1D, C1RL, CACNB3, CALHM2, CAMTA2, CASP1, CASP4, CCDC66, CCDC74A, CCDC78, CCNB1, CCNL2, CCNQ, CD59, CDC34, CDCA3, CDH18, CDK10, CELF1, CENPA, CENPE, CENPT, CENPV, CEP20, CEP57L1, CEP97, CHD8, CHFR, CHTF18, CIB1, CIP2A, CIRBP, CLCN2, CLDND1, CLK3, CMTM7, CNN2, COX11, CPLANE1, CTDSP2, CTNNB1, CTU2, CUX1, CWF19L1, CXorf38, CYB561, CYB5R1, CYTH2, D2HGDH, DCAF11, DCAF4, DCLRE1C, DDIT3, DDX39B, DDX56, DERA, DHDDS, DMKN, DMTF1, DNAJC10, DNAJC21, DNASE1, DNHD1, DOK4, DPCD, DPH2, DSN1, DUOXA1, DVL3, DXO, DYNC2H1, E2F5, EDF1, EFHC1, EIF3D, EIF4A1, EIF4G1, ELF2, EMC1, EMC9, EML3, ENTPD6, ENTREP3, ERI2, ERVK3-1, ESYT1, ETAA1, EXOC7, FAAP24, FAM161A, FAM193B, FAM219B, FBLN1, FCHSD1, FDXR, FLOT1, FLT3LG, FOXRED1, FUZ, FYRD1, GABPB1, GALE, GALT, GARIN5A, GART, GATD1, GBGT1, GCAT, GCLC, GCOM1, GDA, GHDC, GIT2, GLYR1, GMPPA, GPAA1, GPBP1, GPHRA, GPSM2, GUCY1B1, GUK1, HCFC1, HLA-F, HM13, HMBOX1, HMG20B, HNRNPC, HNRNPR, HOMER2, HOXB3, HSPA9, IGF2, IGSF8, IKBKB, IKZF4, IKZF5, IL17RC, IL17RE, INO80C, ISG20, JMJD1C, JOSD2, JTB, KANK2, KDM5C, KIF22, KLHDC4, KNSTRN, KREMEN2, KRT7, KYAT1, LAMTOR4, LARGE2, LAT, LETM2, LETMD1, LGALS8, LIME1, LIPH, LLGL2, LMBR1L, LPAR3, LRCOL1, LRRC24, LRRC28, LRWD1, LSR, LVRN, LYPLAL1, LYSMD2, MAN2C1, MANEAL, MAP7D1, MCOLN1, MECOM, MECR, MED19, MEST, METAP2, MGA, MGAT4B, MIB2, MINDY1, MKNK2, MLST8, MMS19, MOCS2, MORF4L2, MOV10, MPDU1, MPV17, MRPL37, MRPL55, MRPS22, MTBP, MTFP1, MTFR1L, MTG1, MTO1, MUC1, MUTYH, MYL5, MYRF, NABP1, NAPRT, NAT9, NAXD, NBPF11, NBPF3, NCKIPSD, NDOR1, NDUFAF6, NECAB3, NELFCD, NKIRAS2, NOL8, NOLC1, NPAS2, NPEPPS, NRGN, NSD2, NSFL1C, NUP107, NUP214, NUP54, OGA, OGT, OPTN, OSBPL7, OSGEP, PABPC1L, PALS1, PAM, PANK4, PARPBP, PATJ, PBRM1, PCBP2, PCBP4, PCID2, PCMTD2, PCNX4, PCSK4, PDLIM7, PDPK1, PER3, PFN2, PGM3, PHB2, PHF1, PHF21A, PHKG2, PHTF1, PIGQ, PIGT, PIH1D1, PKMYT1, PLAGL1, PLD3, PLEKHA6, PLEKHB2, PLK4, PLSCR1, PLXND1, PNPLA8, POLD1, POLG, PON2, POP4, PPIL2, PPIL3, PPOX, PPP1R12B, PPP1R3E, PPP1R9A, PPP2R2D, PPP4R1, PQBP1, PREPL, PRMT7, PROM2, PRR5, PSIP1, PSPH, PTBP1, PTGES2, PTPN11, PTPN6, PUM1, PXN, QARS1, QKI, RAB34, RAB3IP, RABAC1, RABGAP1, RABGGTA, RABL6, RAD52, RANBP3, RAP1B, RASA1, RECQL, RECQL4, RELA, REXO5, RGL3, RHBDF1, RHOT2, RICTOR, RIN1, RIOK1, RIPOR1, RMP64, RNF126, RNF181, RNF216, RNF41, RNH1, RNPEPL1, RPAIN, RPE, RPS25, RPS6KB1, RPS7, RSL1D1, SAP30BP, SCNN1A, SCRN2, SCYL3, SDHA, SECISBP2, SH2D3A, SH3TC2, SHKBP1, SHMT2, SIGIRR, SIL1, SIPA1L1, SKIC2, SLC11A2, SLC12A8, SLC15A4, SLC25A13, SLC25A29, SLC25A36, SLC25A37, SLC25A43, SLC35B1, SLC38A6, SLC52A2, SLTM, SMNDC1, SMOC2, SMTN, SNAP23, SNRPN, SNX1, SPG7, SPIN1, SRA1, SREK1, SSR4, STAP2, STEAP1B, STK11, STK32C, STK38L, STRADA, STRN4, STX5, SYMPK, SYNGAP1, SZT2, TAB3, TACC2, TADA2A, TAF1A, TAF1C, TAF1D, TALDO1, TARDBP, TARS1, TBC1D16, TBC1D2, TBCEL, TCAIM, TCF7, TCOF1, TDP1, TFPT, THAP7, THG1L, THOP1, TIAL1, TIAM1, TIMM17B, TIRAP, TMCC1, TMCO6, TMEM106A, TMEM116, TMEM134, TMEM161A, TMEM184A, TMEM191B, TMEM214, TMEM71, TMEM94, TNPO1, TNPO2, TOE1, TRAF4, TRIM2, TRPV3, TRRAP, TSPAN31, TTC31, TTC39A, TTC7B, TTLL3, TUBGCP6, TWNK, U2AF1L4, UBAP2L, UBR7, UPP1, UROD, USF2, USP33, USP34, VEZF1, VIPR1, VPS35L, WDR41, WDR45, WDR45B, WHAMM, WRAP53, YJU2B, ZBED1, ZBED11, ZC3H11A, ZDBF2, ZDHHC13, ZFAND6, ZFP90, ZMIZ2, ZNF106, ZNF133, ZNF140, ZNF169, ZNF181, ZNF226, ZNF337, ZNF347, ZNF446, ZNF462, ZNF496, ZNF517, ZNF548, ZNF559, ZNF562, ZNF655, ZNF692, ZNF707, ZNF839, ZNF875, ZSCAN29, ZWINT, ZZEF1, ZZZ3
Column: can-25-4971_table_s8_suppst8.xlsx-HCC1806-A3SS_MATS_JC-GeneID

Genes (525): ABCA2, ABCC10, ABCD4, ABCF3, ACAD11, ACSF3, ACSL4, ADAM15, ADAMTS6, ADAMTSL5, ADAT1, ADGRF1, ADGRG1, AFDN, AFF1, AGER, AKAP8L, ALAD, ALS2CL, AMZ2, ANK3, ANKRD36, ANKRD42, ANKS6, AP1G2, AP5Z1, APBB1, APBB3, ARF4, ARHGEF40, ARL13B, ARL6IP4, ASAH2B, ASB8, ASNSD1, ATF6B, ATF7IP, ATP13A2, ATP6V0D1, ATXN2L, B3GALNT1, B4GALT3, B9D1, BAP1, BCL2L12, BIRC5, BPHL, BRAF, BRCA1, BRPF3, BSDC1, BTN2A1, BTN3A2, C19orf33, C1D, C1RL, CACNB3, CALHM2, CAMTA2, CASP1, CASP4, CCDC66, CCDC74A, CCDC78, CCNB1, CCNL2, CCNQ, CD59, CDC34, CDCA3, CDH18, CDK10, CELF1, CENPA, CENPE, CENPT, CENPV, CEP20, CEP57L1, CEP97, CHD8, CHFR, CHTF18, CIB1, CIP2A, CIRBP, CLCN2, CLDND1, CLK3, CMTM7, CNN2, COX11, CPLANE1, CTDSP2, CTNNB1, CTU2, CUX1, CWF19L1, CXorf38, CYB561, CYB5R1, CYTH2, D2HGDH, DCAF11, DCAF4, DCLRE1C, DDIT3, DDX39B, DDX56, DERA, DHDDS, DMKN, DMTF1, DNAJC10, DNAJC21, DNASE1, DNHD1, DOK4, DPCD, DPH2, DSN1, DUOXA1, DVL3, DXO, DYNC2H1, E2F5, EDF1, EFHC1, EIF3D, EIF4A1, EIF4G1, ELF2, EMC1, EMC9, EML3, ENTPD6, ENTREP3, ERI2, ERVK3-1, ESYT1, ETAA1, EXOC7, FAAP24, FAM161A, FAM193B, FAM219B, FBLN1, FCHSD1, FDXR, FLOT1, FLT3LG, FOXRED1, FUZ, FYRD1, GABPB1, GALE, GALT, GARIN5A, GART, GATD1, GBGT1, GCAT, GCLC, GCOM1, GDA, GHDC, GIT2, GLYR1, GMPPA, GPAA1, GPBP1, GPHRA, GPSM2, GUCY1B1, GUK1, HCFC1, HLA-F, HM13, HMBOX1, HMG20B, HNRNPC, HNRNPR, HOMER2, HOXB3, HSPA9, IGF2, IGSF8, IKBKB, IKZF4, IKZF5, IL17RC, IL17RE, INO80C, ISG20, JMJD1C, JOSD2, JTB, KANK2, KDM5C, KIF22, KLHDC4, KNSTRN, KREMEN2, KRT7, KYAT1, LAMTOR4, LARGE2, LAT, LETM2, LETMD1, LGALS8, LIME1, LIPH, LLGL2, LMBR1L, LPAR3, LRCOL1, LRRC24, LRRC28, LRWD1, LSR, LVRN, LYPLAL1, LYSMD2, MAN2C1, MANEAL, MAP7D1, MCOLN1, MECOM, MECR, MED19, MEST, METAP2, MGA, MGAT4B, MIB2, MINDY1, MKNK2, MLST8, MMS19, MOCS2, MORF4L2, MOV10, MPDU1, MPV17, MRPL37, MRPL55, MRPS22, MTBP, MTFP1, MTFR1L, MTG1, MTO1, MUC1, MUTYH, MYL5, MYRF, NABP1, NAPRT, NAT9, NAXD, NBPF11, NBPF3, NCKIPSD, NDOR1, NDUFAF6, NECAB3, NELFCD, NKIRAS2, NOL8, NOLC1, NPAS2, NPEPPS, NRGN, NSD2, NSFL1C, NUP107, NUP214, NUP54, OGA, OGT, OPTN, OSBPL7, OSGEP, PABPC1L, PALS1, PAM, PANK4, PARPBP, PATJ, PBRM1, PCBP2, PCBP4, PCID2, PCMTD2, PCNX4, PCSK4, PDLIM7, PDPK1, PER3, PFN2, PGM3, PHB2, PHF1, PHF21A, PHKG2, PHTF1, PIGQ, PIGT, PIH1D1, PKMYT1, PLAGL1, PLD3, PLEKHA6, PLEKHB2, PLK4, PLSCR1, PLXND1, PNPLA8, POLD1, POLG, PON2, POP4, PPIL2, PPIL3, PPOX, PPP1R12B, PPP1R3E, PPP1R9A, PPP2R2D, PPP4R1, PQBP1, PREPL, PRMT7, PROM2, PRR5, PSIP1, PSPH, PTBP1, PTGES2, PTPN11, PTPN6, PUM1, PXN, QKI, RAB34, RAB3IP, RABAC1, RABGAP1, RABGGTA, RABL6, RAD52, RANBP3, RAP1B, RASA1, RECQL, RECQL4, RELA, REXO5, RGL3, RHBDF1, RHOT2, RICTOR, RIN1, RIOK1, RIPOR1, RMP64, RNF126, RNF181, RNF216, RNF41, RNH1, RNPEPL1, RPAIN, RPE, RPS25, RPS6KB1, RPS7, RSL1D1, SAP30BP, SCNN1A, SCRN2, SCYL3, SDHA, SECISBP2, SH2D3A, SH3TC2, SHKBP1, SHMT2, SIGIRR, SIL1, SIPA1L1, SKIC2, SLC11A2, SLC12A8, SLC15A4, SLC25A13, SLC25A29, SLC25A36, SLC25A37, SLC25A43, SLC35B1, SLC38A6, SLC52A2, SLTM, SMNDC1, SMOC2, SMTN, SNAP23, SNRPN, SNX1, SPG7, SPIN1, SRA1, SREK1, SSR4, STAP2, STEAP1B, STK11, STK32C, STK38L, STRADA, STRN4, STX5, SYMPK, SYNGAP1, SZT2, TAB3, TACC2, TADA2A, TAF1A, TAF1C, TAF1D, TALDO1, TARDBP, TARS1, TBC1D16, TBC1D2, TBC1D7, TBCEL, TCAIM, TCF7, TCOF1, TDP1, TFPT, THAP7, THG1L, THOP1, TIAL1, TIAM1, TIMM17B, TIRAP, TMCC1, TMCO6, TMEM106A, TMEM116, TMEM134, TMEM161A, TMEM184A, TMEM191B, TMEM214, TMEM71, TMEM94, TNPO1, TNPO2, TOE1, TRAF4, TRIM2, TRPV3, TRRAP, TSPAN31, TTC31, TTC39A, TTC7B, TTLL3, TUBGCP6, TWNK, U2AF1L4, UBAP2L, UBR7, UPP1, UROD, USF2, USP33, USP34, VEZF1, VIPR1, VPS35L, WDR41, WDR45, WDR45B, WHAMM, WRAP53, YJU2B, ZBED1, ZBED11, ZC3H11A, ZDBF2, ZDHHC13, ZFAND6, ZFP90, ZMIZ2, ZNF106, ZNF133, ZNF140, ZNF169, ZNF181, ZNF226, ZNF337, ZNF347, ZNF446, ZNF462, ZNF496, ZNF517, ZNF548, ZNF559, ZNF562, ZNF655, ZNF692, ZNF707, ZNF839, ZNF875, ZSCAN29, ZWINT, ZZEF1
Column: can-25-4971_table_s8_suppst8.xlsx-HCC1806-A3SS_MATS_JC-geneSymbol

Paper: PMC13669733 (part 2 of 16)
